Gene lists read by software from the paper's tables and supplementary files (Rummagene). Names were converted to human gene symbols, whatever the organism studied; row order is not kept.

Genes (11): ANPEP, CD19, CD4, CD38, IL3RA, CD68, MPO, NCAM1, NRP1, CLEC4C, CD33
Column: 277_2026_Article_6761.nxml-Table_2-Immunophenotype

Paper: PMC12811357
